Paper: PMC6911825
Source: Rummagene, which extracts columns of genes from supplementary tables. Genes are given as human symbols even where the study used another organism, and not in the table's order.

Column: v1.xml-Table_3-Gene
Genes (10): CYP2C19, CYP2C9, CYP2D6, CYP3A5, CYP4F2, DPYD, NUDT15, SLCO1B1, TPMT, VKORC1
